Paper: PMC5500414
Source: Rummagene, which extracts columns of genes from supplementary tables. Genes are given as human symbols even where the study used another organism, and not in the table's order.

Column: v1.xml-Table_1-Unnamed_4
Genes (37): PDE4D CCDC88C RANBP9 LGR6 TERT ANKRD16 SLC4A7 CHST9 PEX14 TAB2 TET2 FOXQ1 CDYL2 MAP3K1 MRTFA MDM4 LSP1 FGFR2 RALY EBF1 TGFBR2 FTO TOX3 COX11 ADAM29 IGFBP5 RAB3C ZMIZ1 ZNF365 ESR1 DNAJC1 CDCA7 RAD51B NRIP1 NTN4 TCF7L2 HNF4G
